Paper: PMC5677947
Source: Rummagene, which extracts columns of genes from supplementary tables. Genes are given as human symbols even where the study used another organism, and not in the table's order.

Column: 41536_2017_17_MOESM1_ESM.docx-0-Primers_for_qRT-PCR_analysis_of_mouse_macrophage_gene_expression_analysis
Caption: phagocytosis using Harmony image analysis software (i) (Scale bars 50 μM). See Supplementary Fig. **S1**  Supplementary Material
Genes (11): MRC1 TNFSF12 CD86 RETNLB ARG1 MMP9 CD80 MMP12 TGM2 MMP13 CD40
